Paper: PMC6917897 (part 1 of 3)
Gene lists read by software from the paper's tables and supplementary files (Rummagene). Names were converted to human gene symbols, whatever the organism studied; row order is not kept.

Column: sup_enu-eN-NWR-0283-19-s08.xlsx-Memory_Cortical_--Memory_Cortical; sup_enu-eN-NWR-0283-19-s13.xlsx-Memory_cortical-Name; sup_enu-eN-NWR-0283-19-s16.xlsx-Memory_Cortical-Gene_symbol; sup_enu-eN-NWR-0283-19-s12.xlsx-Memory_Cortical-Gene_symbol
Genes (455): ABCA1, ABI1, ACTB, ACTG1, ACTR3, ADRB2, AHCY, AIF1, AMOT, ANGPT1, ANGPT2, ANK3, ANKRD17, ANKRD28, ANXA2, AP2B1, AP2S1, APOE, AQP4, ARF1, ARHGAP6, ARPC1A, ARPC1B, ARPC2, ARPC3, ARPC4, ARPC5, ASS1, ATF5, ATP8A1, ATP8A2, BAG1, BAG4, BAIAP2, BIRC3, BRK1, BTG2, BTRC, C1QA, C1QB, C3, C5, CAB39, CALM1, CALM2, CAMK2D, CASK, CCBE1, CCL19, CCL2, CCN2, CD109, CD24, CD247, CD38, CD55, CD58, CD59, CD63, CD74, CDC42, CDC42SE2, CDH11, CDH13, CDK5, CEBPE, CEP112, CFD, CFH, CHMP1A, CHMP1B, CHMP2B, CHMP4A, CHMP4B, CHMP6, CHUK, CLASP1, CLASP2, CLIC1, CLIC2, CNIH2, CNIH3, COLEC12, CORO1A, CORO1C, CRBN, CSF1R, CSK, CSNK1A1, CSNK2B, CTNNA3, CXADR, CYBA, CYFIP2, CYLD, DACT1, DACT3, DCC, DCN, DDX60, DHX58, DLC1, DLG1, DLG2, DLG4, DNAJA2, DNAJA4, DNAJB1, DNAJC7, DOCK1, EDN1, EFNB2, EFNB3, EIF2AK1, ELMO1, ELMO2, EMD, F12, F8, FAU, FBXW11, FCGR2A, FCGR3A, FCGRT, FEZF2, FGF2, FGFR1, FHOD1, FKBP1A, FKBP1B, FLNA, FNBP1L, FOLR1, FOS, FYN, FZD1, FZD7, GABRA5, GABRB1, GABRB3, GBF1, GBP2, GJA1, GNAQ, GOLPH3, GRIA1, GRK6, GSTM2, GULP1, HAVCR2, HCK, HDAC5, HFE, HLA-C, HLA-DPA1, HLA-DPB1, HLA-DQB1, HLA-DRA, HLA-DRB1, HLA-DRB3, HLA-DRB4, HLA-DRB5, HLA-E, HLA-G, HMGB1, HMOX1, HRAS, HSP90AA1, HSP90AB1, HSPA1A, HSPA6, HSPB1, ICAM5, IFI30, IFITM1, IFITM2, IFITM3, IFNGR2, IL1B, IL33, IL4R, IRF7, ITGAM, ITGB1BP1, JAK1, JUN, KANK1, KCNAB1, KCNQ1, KDR, KIT, KLHL12, KLK5, KLK7, KYNU, LAT2, LIMK1, LPAR1, LRRTM1, LY86, LY96, MAP2, MAP2K4, MAP2K5, MAPK1, MAPK3, MAPK8, MAPKAP1, MARCO, MCFD2, MEGF11, METAP1, MFGE8, MID1, MMRN2, MNDA, MT2A, MYD88, MYL9, MYO10, MYO7A, NCKAP1, NEDD4, NEDD4L, NLGN1, NOTCH1, NPHS1, NPY, NR2F2, NR4A2, NR4A3, NRAS, NRP1, NSF, NTSR1, OAZ1, OAZ2, OAZ3, P2RY12, PAK3, PARVA, PAWR, PDCD6IP, PDGFRA, PECAM1, PFN2, PIK3C2A, PIK3CD, PLCG1, PLCG2, PLN, PPIF, PPM1E, PPP6R1, PRKCA, PRKCD, PRKCG, PRKG1, PROS1, PRR5, PSMA3, PSMB10, PSMB2, PSMB3, PSMB4, PSMC1, PSMC5, PSMC6, PSMD1, PSMD12, PSMD13, PSMD14, PSMD5, PSME3, PTEN, PTGER3, PTGER4, PTK2, PTPN11, PTPN23, PTPRC, PTPRG, PTPRM, PTPRR, PUM2, PYDC1, RAB10, RAB14, RAB1A, RAB34, RAB3GAP1, RAB3GAP2, RAC1, RAP2B, RASGRP1, RELN, RFTN2, RGS19, RGS20, RHOA, RIPK2, ROBO1, ROBO2, RPL10A, RPL12, RPL19, RPL21, RPL22, RPL23, RPL23A, RPL24, RPL26, RPL26L1, RPL27, RPL27A, RPL28, RPL29, RPL30, RPL31, RPL32, RPL34, RPL35, RPL35A, RPL36, RPL37, RPL39, RPL4, RPL41, RPL6, RPLP0, RPLP1, RPS10, RPS12, RPS13, RPS14, RPS15A, RPS17, RPS18, RPS2, RPS20, RPS21, RPS23, RPS24, RPS25, RPS26, RPS27, RPS27A, RPS29, RPS3A, RPS4X, RPS4Y1, RPS6, RPS9, RSPO3, S100A10, S1PR1, SAR1B, SASH1, SCFD1, SEC24A, SEC24C, SEC24D, SEC61G, SEC62, SEC63, SEMA3E, SEMA5A, SERPINA1, SFRP2, SHANK1, SHC1, SKAP1, SKAP2, SLC30A1, SLC7A11, SLIT1, SLIT3, SLITRK6, SMAD3, SNAP91, SNX3, SOS1, SP100, SPCS1, SPCS2, SPG21, SPPL3, SRI, SRP19, SRP54, SRP9, SRPX, SSC5D, ST13, STARD13, STAT1, STK39, STRAP, STXBP3, SULF1, SULF2, SUSD4, SWAP70, SYK, SYNCRIP, SYNJ2BP, TAB2, TAC1, TCTN1, TEK, TFG, TGM2, TLN1, TLR1, TLR2, TLR3, TLR4, TMED10, TMEFF2, TNFRSF14, TNFRSF21, TNIP3, TPM1, TRAPPC2, TRAPPC2L, TREM2, TRIM22, TRIM27, TSG101, TSKU, TUB, TUSC2, UBA52, UBE2D2, UBE2N, UNC93B1, VAMP7, VAPB, VASH1, VAV1, VAV2, VPS37B, VPS37C, VPS4B, VSIG4, VTA1, WFDC1, WIPF3, WNT11, WNT4, WNT5A, WWTR1, YWHAQ, ZAP70, ZC3HAV1

Column: sup_enu-eN-NWR-0283-19-s08.xlsx-Memory_Cortical_--Memory_Cortical_-; sup_enu-eN-NWR-0283-19-s13.xlsx-Memory_cortical_--Name; sup_enu-eN-NWR-0283-19-s16.xlsx-Memory_Cortical_--Gene_symbol; sup_enu-eN-NWR-0283-19-s12.xlsx-Memory_Cortical_--Gene_symbol
Genes (229): AANAT, APBB1, ARID2, ARID4B, ASF1A, ATAD2, ATAD2B, ATRX, AZGP1, BAHD1, BAZ1B, BAZ2A, BCDIN3D, BCL10, BCOR, BEND3, BHLHE40, BLM, BRCA1, BRCC3, CABIN1, CARTPT, CDC7, CDKN2A, CELF1, CENPK, CHEK2, CHRNA2, CLDN3, CNOT1, CNOT8, CREBBP, CREBZF, CTCF, CTNNB1, DCLRE1A, DCLRE1B, DDX1, DEK, DFFB, DICER1, DNA2, DND1, DNMT1, DNMT3A, DNMT3B, DOT1L, EPC1, ERCC4, ERCC6, EXD2, EXOSC10, EYA3, EZH2, FAN1, FMR1, GLMN, GPX1, H1-1, H1-2, H1-3, H1-4, H2AC12, H2AC4, H2AC8, H2AJ, H2AZ1, H3-4, H3C1, H3C10, H3C12, H3C2, H3C3, H3C4, H3C6, H3C7, H3C8, H4C1, H4C11, H4C12, H4C16, H4C2, H4C4, H4C5, H4C6, H4C8, H4C9, HAT1, HDAC4, HDAC6, HDAC8, HELLS, HELQ, HMGB2, HP1BP3, HR, ID2, IDE, INO80, INSR, JARID2, KAT2A, KDM4A, KDM4D, KLF13, LEO1, LIN28B, MAFB, MBD1, MBD2, MBD3, MCM2, MCM8, MDC1, MECP2, MEF2C, MEIS1, METTL3, MIER1, MIS18BP1, MTF2, MYBBP1A, MYC, N4BP2L2, NAP1L2, NASP, NCOR1, NCOR2, NFKBIA, NHEJ1, NMU, NR2F6, NUP54, P2RX6, PAF1, PALB2, PAXIP1, PCNA, PER1, PHF2, PHF8, PIAS4, PIF1, PINX1, PKD2L1, PML, POLD1, POLD3, POLL, POLN, POLR1D, POLR1H, PPP1CB, PRIM1, PRKAB1, PRMT7, PTPN2, RAD51C, RAD52, RAD54B, RAD54L, RBBP4, RBM15, RBM4, RBM4B, RECQL, RECQL5, RIF1, RPA3, RTEL1, SETDB1, SF3B1, SHPRH, SIRT1, SIRT4, SMARCAD1, SMARCC1, SMC2, SMC5, SMCHD1, SQSTM1, SRPK1, SRRT, SUV39H2, SUZ12, TAF1A, TAF1C, TAF1D, TARBP2, TAS1R1, TAS2R10, TAS2R13, TAS2R14, TAS2R19, TAS2R20, TAS2R30, TAS2R31, TAS2R4, TAS2R43, TAS2R45, TAS2R5, TAS2R50, TCF7L2, TDG, TENT4A, TERT, TET1, TFAP2C, TFIP11, TINF2, TLE2, TNNT2, TNRC6A, TNRC6C, TONSL, TRAF2, TRIM28, TSPYL1, TSPYL2, TSPYL4, UBR2, UHRF1, UIMC1, UPF1, USP2, XRCC1, ZBTB1, ZBTB16, ZNF304

Column: sup_enu-eN-NWR-0283-19-s08.xlsx-Memory_Subcortical_--Memory_Subcortical; sup_enu-eN-NWR-0283-19-s15.xlsx-Memory_subcortical-Name; sup_enu-eN-NWR-0283-19-s16.xlsx-Memory_Subcortical-Gene_symbol; sup_enu-eN-NWR-0283-19-s14.xlsx-Memory_Subcortical-Gene_symbol
Genes (554): AAK1, ABHD6, ABR, ACSL4, ACTB, ACTR2, ACTR3, ADORA2B, ADRA1A, ADRA2A, AFG3L2, ALDH5A1, ALS2, AMPH, ANK3, AP1AR, AP1G1, AP2A1, AP2A2, AP2B1, AP2M1, AP2S1, AP3B2, AP3M1, AP3S1, APBA1, APBA2, APC, APP, ARC, ARF1, ARF4, ARL6, ARPC1A, ARPC2, ARPC3, ARPC4, ARPC5, ARRB2, ARX, ATAD1, ATCAY, ATL1, ATP1A3, ATP8A2, ATXN10, BAIAP2, BAIAP3, BBS4, BBS7, BCL11B, BCL9, BDNF, BICD2, BNIP1, BRAF, BRSK1, BRSK2, BSN, BTBD3, BTBD9, C1QL3, C2CD4A, C2CD4C, C2CD4D, CA7, CACNA1E, CACNA1H, CACNA1I, CACNB1, CACNB3, CACNG3, CACNG8, CADPS, CADPS2, CALU, CAMK1, CAMK2A, CAMK2B, CAMSAP2, CAMSAP3, CANX, CASK, CCK, CDH11, CDH2, CDH4, CDK5, CDK5R1, CDON, CELF4, CELSR2, CELSR3, CHCHD3, CHL1, CHMP1A, CHMP7, CHN1, CHRM1, CHRM2, CHRM3, CHRNA7, CHRNB2, CLASP1, CLSTN1, CLSTN2, CLSTN3, CLTB, CNIH2, CNIH3, CNR1, CNTN1, CNTNAP1, CORO1A, CPEB3, CPLX2, CPNE6, CRHBP, CRK, CRMP1, CRPPA, CSNK1D, CSPG5, CTNNA2, DAB1, DAB2IP, DAPK1, DBN1, DCC, DCLK1, DCLK2, DEAF1, DENND1A, DLG2, DLG3, DLG4, DLGAP1, DLGAP2, DNAJC5, DNAJC6, DNM1, DOC2A, DOC2B, DPYSL4, DSCAM, DSCAML1, DTNA, DYNC1I1, EEA1, EFNA3, EFNA4, EFNB1, EFNB2, EFNB3, EGR2, EGR3, EHD3, EIF2AK4, EIF6, EMX1, EPG5, EPHA4, EPHA5, EPHA6, EPHA7, EPHB2, EPS15, ESPL1, ETV5, EXOC2, EXOC3L1, EXOC4, EXOC6, EXOC6B, EXT1, FARP1, FBXO45, FEZF2, FGFR1, FKBP1B, FLOT1, FLOT2, FLRT2, FLRT3, FYN, GABBR2, GABRA2, GABRA3, GABRA5, GABRB1, GABRB3, GABRG2, GDAP1, GIT1, GLRB, GLS, GNA15, GNAI1, GNAI3, GNAQ, GOSR2, GPM6A, GPM6B, GPR176, GPRASP3, GPRIN1, GRB2, GRIA1, GRIA2, GRIA3, GRIK2, GRIK4, GRIK5, GRIN1, GRIN2A, GRIN2B, GRIP1, GRM5, GRM7, GSK3A, GSK3B, HERC1, HOMER1, HOMER2, HOMER3, HPRT1, HRH1, HTR1A, HTR2A, HTR3B, HTR4, HTT, IGF1, IGSF9, IL13RA2, ISL1, ITPKA, JPH3, JPH4, KCNB1, KCNC4, KCNH1, KCNMB2, KCNMB4, KCNN1, KCNQ2, KCNQ5, KIDINS220, KIF3A, KIF3B, KIF3C, KIFAP3, KIT, KLF7, KLHL12, L1CAM, LGI1, LHX2, LHX3, LHX6, LIN7A, LIN7C, LINGO1, LRFN2, LRFN3, LRFN4, LRFN5, LRP8, LRRC4, LRRC4B, LRRN2, LTBP4, LYN, LZTS1, MAP1B, MAP1S, MAP2, MAP6, MAPK1, MAPK8IP2, MAPK8IP3, MAPK9, MARK2, MBP, MCFD2, MEF2C, MINK1, MSTO1, MYH9, MYOD1, NAPA, NCAM1, NCK2, NDN, NEDD4, NETO1, NETO2, NEUROD1, NEUROD2, NFATC4, NFIB, NKD2, NLGN1, NLGN2, NLGN3, NLGN4Y, NPHS1, NPTN, NPTX1, NPTX2, NPY, NPY2R, NR2E1, NR4A2, NR4A3, NRGN, NRP1, NRXN1, NSF, NTNG2, NTRK3, NUMB, NUMBL, OGDH, OPA1, OPHN1, P2RX2, PACSIN1, PAFAH1B1, PAK3, PCDH8, PCDHB2, PCLO, PDYN, PER2, PFN2, PIBF1, PICK1, PIP5K1C, PLCB1, PLEKHO1, PLK2, PLXNA1, PLXNA2, PLXNA3, PLXNA4, PLXNC1, POMZP3, PPFIA3, PPP1R9B, PPP3CA, PPP3CB, PPP6R1, PRKACA, PRKCE, PRKCG, PRKG1, PSRC1, PTEN, PTGER4, PTK2, PTK2B, PTPRA, PTPRN, PTPRN2, PTPRO, PTPRS, RAB10, RAB11A, RAB11FIP2, RAB14, RAB15, RAB1B, RAB27B, RAB35, RAB3A, RAB3B, RAB3D, RAB5A, RAB6A, RAB6B, RAB7A, RAB8A, RAB8B, RAB9B, RAC1, RAN, RANBP9, RAPGEF2, RAPGEF4, RAPH1, RAPSN, RASA1, RASGRF1, RBFOX2, RERE, RGS14, RHOT1, RIMS1, RIMS4, RIN1, ROCK2, RPH3AL, RTN3, RTN4R, RTN4RL1, RTN4RL2, RXRA, RYR1, SCAMP5, SCFD2, SCYL2, SDAD1, SDCBP, SEC23IP, SEH1L, SEMA4F, SEMA5B, SH3GL2, SHANK1, SHANK2, SHANK3, SHC3, SHISA6, SHISA7, SHROOM2, SIPA1L1, SKI, SLC17A7, SLC4A10, SLC8A2, SLC9A6, SLIT1, SLIT2, SLIT3, SLITRK1, SLITRK3, SLITRK4, SLITRK5, SMAP1, SMPD3, SMYD3, SNAP25, SNAP29, SNAP91, SNCA, SNPH, SNX19, SNX2, SNX4, SOD1, SORT1, SOS1, SPAST, SPICE1, SPINK8, SPRY1, SPRY2, SPTBN5, SRF, SRGAP2, SST, SSTR1, SSTR2, STMN3, STX12, STX1A, STX1B, STX3, STX6, STX7, STXBP1, SYN1, SYN2, SYNGAP1, SYNGR1, SYNJ1, SYP, SYT1, SYT11, SYT12, SYT14, SYT17, SYT3, SYT4, SYT5, SYT7, SYTL2, SYTL5, TAC1, TACR2, TBC1D10A, TBC1D10B, TBC1D14, TBC1D17, TBC1D24, TBC1D5, TECPR1, TGFB2, TMEM106B, TMOD2, TNR, TOR1A, TRAPPC2, TRAPPC5, TRAPPC6B, TRAPPC9, TRIM27, TSKU, UBE2B, UBE2Q1, UBQLN2, UCHL1, UHMK1, UNC13A, UNC13B, UNC5A, UNC5D, USP14, USP33, USP46, USP9X, VAMP2, VAMP4, VAMP7, VCPIP1, VDAC1, VIP, VPS11, VPS13A, VPS26B, VPS33A, VPS33B, VPS35, VPS39, VPS41, VPS8, VTI1A, WASL, WDR43, WDR5, WIPI2, WNT10B, WNT5A, XK, YKT6, YWHAG, YWHAH, YWHAZ, ZFYVE27, ZNF219, ZNF280A, ZNF280B, ZNF335

Column: sup_enu-eN-NWR-0283-19-s08.xlsx-Memory_Subcortical_--Memory_Subcortical_-; sup_enu-eN-NWR-0283-19-s15.xlsx-Memory_subcortical_--Name; sup_enu-eN-NWR-0283-19-s16.xlsx-Memory_Subcortical_--Gene_symbol; sup_enu-eN-NWR-0283-19-s14.xlsx-Memory_Subcortical_--Gene_symbol
Genes (291): AAAS, ABCF1, ABCG1, ACSBG1, ADA, AFMID, AGT, ALDH1L1, ALDH4A1, ALDH6A1, AMDHD1, AMPD3, ANK1, ANXA2, APOC1, APOE, ASF1A, ASRGL1, ATAD2, ATAD2B, ATG16L2, ATG3, ATG4C, ATM, BMP6, BOK, CARNS1, CASC3, CASP3, CAT, CD9, CDK6, CECR2, CHMP4A, CHMP4B, CLDN11, CNOT2, CNOT6, CNP, CNTN2, COMT, CXCR4, DCP1A, DCPS, DCTPP1, DDX3Y, DICER1, DIS3, DLL1, DNASE2, DNER, DROSHA, DUSP10, DUT, EDC3, EIF1, EIF2B4, EIF2B5, EIF2D, EIF2S2, EIF3A, EIF3D, EIF3E, EIF3F, EIF3G, EIF3H, EIF3J, EIF3L, EIF4A2, EIF4B, EIF4E2, EIF4H, ENPP1, ENPP4, EPHX2, ERBB3, ERN1, EXOSC10, EXOSC8, FA2H, FAU, FGF1, GAL3ST1, GALT, GSTP1, GSTZ1, H1-0, HDAC11, HMGB1, HMGB2, HSD17B14, HSD17B6, ICMT, ILK, ISG20, JAM3, KCNJ10, KLF15, KLK6, LAMA2, LAMB2, LDLRAP1, LEF1, LIF, LIN28B, LPAR1, LSM2, LSM5, LSM6, LSM7, MAGOH, MAL, MAP2K3, METRN, MIER1, MLH1, MLYCD, MTAP, MTIF2, MTMR2, MTPAP, MUTYH, MXRA8, MYO1C, NDRG1, NEIL1, NKX2-2, NKX6-1, NKX6-2, NR1D1, NT5C, NT5E, NT5M, NTHL1, NUDT12, NUDT16, NUDT5, NUP107, NUP133, NUP160, NUP188, NUP210, NUP43, NUP54, OLIG1, OLIG2, PACS2, PALS1, PAN2, PARD3, PCBD1, PCBP2, PDE10A, PDE11A, PDE1B, PDE3A, PDE7B, PDE8A, PDE9A, PHF2, PHF8, PHGDH, PLLP, PLP1, PMP22, PNP, PNPT1, POLR2G, POM121, PON3, POU3F2, PPARGC1A, PPP2R2A, PRKAA1, PRPF18, PRTFDC1, PRX, QDPR, QKI, QPRT, RABGEF1, RNH1, RPL10, RPL10A, RPL11, RPL12, RPL13, RPL13A, RPL14, RPL17, RPL18, RPL18A, RPL19, RPL21, RPL23, RPL23A, RPL24, RPL26, RPL27, RPL3, RPL30, RPL31, RPL32, RPL34, RPL35, RPL35A, RPL36A, RPL37, RPL37A, RPL38, RPL39, RPL4, RPL41, RPL5, RPL7, RPL7A, RPL8, RPL9, RPLP0, RPLP1, RPS10, RPS11, RPS12, RPS13, RPS14, RPS15, RPS15A, RPS16, RPS17, RPS18, RPS19, RPS20, RPS23, RPS25, RPS26, RPS27, RPS27A, RPS28, RPS29, RPS3, RPS3A, RPS4X, RPS4Y1, RPS5, RPS6, RPS7, RPS8, RPS9, RPSA, RTP4, S100B, SERINC5, SETDB1, SH3TC2, SIRT2, SMG1, SMG5, SOX10, SOX11, SOX2, SOX8, SPCS2, SREBF1, SRP68, SRP9, SSR2, STAT3, TENT2, TET1, TET2, TNF, TPR, TRAM1, TRAM1L1, TSC1, TSPAN2, TUT4, UGT8, UHRF1, UHRF2, UPF1, UPF3A, UPF3B, UPP1, XRN1, ZC3H12A, ZFP36L1, ZFP36L2, ZHX2, ZNF24, ZNF396

Column: sup_enu-eN-NWR-0283-19-s08.xlsx-Motor_Cortical-Motor_Cortical; sup_enu-eN-NWR-0283-19-s15.xlsx-Motor_cortical-Name; sup_enu-eN-NWR-0283-19-s16.xlsx-Motor_Cortical-Gene_symbol; sup_enu-eN-NWR-0283-19-s07.xlsx-Motor_genes-All_cortex_genes
Genes (701): AACS, AATF, ABCA7, ABCB6, ABCB7, ABCC9, ABCD4, ABCG2, ABHD10, ABHD12, ABHD3, ABHD6, ACAA2, ACADM, ACE, ACER3, ACHE, ACO1, ACO2, ACOT13, ACOT9, ACP3, ACSL1, ACSL6, ACSS2, ADAMTS2, ADCY3, ADCY4, ADCY9, ADM, ADPGK, ADSS1, AFMID, AGA, AGXT, AHCY, AHCYL1, AHCYL2, AIFM1, AK1, AK2, AKR1B1, AKR1C1, AKR1C3, AKR1C4, ALAS1, ALAS2, ALDH1A1, ALDH1A3, ALDH3B1, ALDOC, ALOXE3, AMACR, AMDHD1, AMN, AMPD3, ANXA5, AOPEP, APH1A, APIP, APOA1, ARV1, ASPRV1, ATF4, ATG4A, ATG4D, ATIC, ATP1A1, ATP1A3, ATP1A4, ATP1B1, ATP1B3, ATP2B2, ATP6AP2, ATP6V0B, ATP6V0D1, ATP6V0E1, ATP6V0E2, ATP6V1A, ATP6V1E2, ATP6V1F, ATP6V1G2, B2M, BACE2, BCAT1, BCKDHA, BCL2L10, BCO2, BDH2, BID, BLVRA, BPGM, BPNT2, BRCA1, CACNB4, CALM2, CAPN1, CAPN2, CARNS1, CASP2, CASP7, CBR1, CBR4, CCT8L2, CD320, CDA, CDC50A, CDKN1B, CDS1, CEND1, CERS2, CERT1, CH25H, CHAT, CHCHD10, CHCHD4, CHD7, CHKA, CHST12, CHST15, CHST8, CIAO1, CIAO2A, CIAO2B, CIAPIN1, CLN3, CMPK1, CMPK2, CNP, CNTN2, COASY, COMMD3, COMMD9, COQ3, COQ5, COQ6, COX10, COX11, COX17, COX4I2, COX5A, COX5B, COX6A1, COX6B1, COX6B2, COX6C, COX7A1, COX7A2, COX7B, COX7C, COX8A, COX8C, COXFA4, CPM, CPT1A, CPXM2, CPZ, CRADD, CTH, CTNS, CTRB1, CTRC, CTSZ, CYB5R2, CYB5R4, CYC1, CYCS, CYP11B1, CYP17A1, CYP1A2, CYP27A1, CYP51A1, DCXR, DERA, DGAT1, DHCR24, DHCR7, DHFR, DIABLO, DLAT, DLC1, DLD, DLST, DNAJA3, DNMT3A, DPAGT1, DST, DTYMK, ECSIT, EDNRA, EGLN3, EIF2B1, EIF2B2, ELOVL1, ELOVL2, ELOVL4, ELOVL5, ELOVL6, ELOVL7, EMB, ENO2, ENO3, ENOPH1, ENPP2, ENPP4, ENPP6, ENTPD2, ENTPD3, ENTPD4, F2R, FA2H, FABP5, FADD, FAM162A, FAR2, FASTKD1, FASTKD2, FASTKD4, FASTKD5, FDX1, FGF7, FGF9, FGFR2, FH, FHIT, FLAD1, FLT1, FOLH1, FOXC2, FOXF1, FOXRED1, FTHL17, FUCA2, FXN, FZD4, G6PC3, GAA, GAL3ST1, GANC, GAPDH, GART, GAS6, GBA2, GBE1, GCLM, GCSH, GDE1, GGPS1, GGT5, GGTA1, GGTLC2, GLB1, GLDC, GLO1, GLRB, GLRX, GLS, GLS2, GLYCTK, GMPR, GMPR2, GMPS, GNAS, GNPTG, GOT1, GOT2, GPCPD1, GPD1, GRHPR, GSK3B, GSTO1, GUCA2B, GUCY1A2, GYG1, GYS1, GZMB, H6PD, HAGH, HCN1, HCN2, HCN4, HDDC3, HIF1A, HLCS, HMBS, HMGCS2, HMOX1, HMOX2, HPN, HSD17B12, HSD17B4, HSPA1A, HSPA8, HSPD1, HSPE1, HTRA2, HVCN1, IDE, IDH1, IDH3A, IDH3B, IDH3G, IDI1, IFI27, IFT172, IFT57, IL6ST, IMPA1, IMPDH1, INA, INHBA, INPP5A, INPP5E, INPP5F, INPP5J, INPP5K, INSIG1, INSIG2, IP6K3, IPPK, ISCA1, ISCA2, ISCU, ITGA2, ITGA7, ITGA8, ITGAV, ITGB1, ITM2A, ITM2B, ITPA, JAK3, KARS1, KCNA1, KCNA2, KCNA3, KCNAB1, KCNAB2, KCNAB3, KCNC1, KCNC2, KCNC3, KCNC4, KCNH6, KCNH8, KCNJ11, KCNJ14, KCNJ3, KCNJ8, KCNK15, KCNK5, KCNK7, KCNQ5, KCNS1, KCNS3, KDM3A, KEAP1, KGD4, KLF9, KLK6, KMO, KRT3, KYNU, LBR, LCTL, LDHB, LDHC, LDLRAP1, LHB, LIAS, LIPC, LMO2, LPIN3, LRP5, LSS, MADCAM1, MAPDA, MAT2A, MAT2B, MCCC1, MCEE, MDH1, MDH2, METAP2, MGLL, MGST2, MLYCD, MMACHC, MMS19, MOCS1, MOGAT1, MOGAT2, MPDU1, MPP1, MRAP2, MRI1, MTFR1, MTHFD1, MTHFD2, MTMR2, MUL1, MVK, MYC, MYO5A, MYOF, NAALAD2, NAGS, NANS, NCSTN, NDUFA10, NDUFA12, NDUFA6, NDUFA7, NDUFA8, NDUFA9, NDUFAB1, NDUFAF2, NDUFAF3, NDUFAF4, NDUFB11, NDUFB4, NDUFB5, NDUFB6, NDUFB9, NDUFC1, NDUFS1, NDUFS2, NDUFS3, NDUFS4, NDUFS7, NDUFS8, NDUFV1, NDUFV2, NDUFV3, NEFH, NEFL, NEFM, NEO1, NFASC, NFE2L1, NFS1, NKX3-1, NME1, NPC1, NPC1L1, NPC2, NPPB, NSF, NUBP1, NUBP2, NUDT1, NUDT12, NUDT16, NUDT5, NUDT7, NUDT9, OAT, OGDH, OGDHL, OLA1, OXA1L, OXSM, PARK7, PARP1, PARVA, PAWR, PC, PCCA, PCDH12, PCSK1, PCSK2, PCSK6, PCSK9, PCYT1B, PDCD6, PDCL, PDE11A, PDE4A, PDHA1, PDHB, PDHX, PDSS2, PDXK, PECR, PEMT, PERP, PFKM, PFKP, PGAM1, PGAM4, PGD, PGK1, PGM1, PGP, PHKA2, PHKB, PHOSPHO1, PINK1, PITRM1, PLAT, PLEKHA8, PLOD1, PLP1, PMAIP1, PMPCA, PMPCB, PNKD, PNKP, PNPO, PPARD, PPARGC1A, PPCDC, PPP1CB, PPP1CC, PPP1R3B, PPP1R3C, PPP1R3D, PPT1, PPT2, PRDX5, PRKAB1, PRKAB2, PRKAG2, PRKCB, PRPH, PRPSAP1, PTGDS, PTX3, PYCR2, QDPR, QKI, RAMP2, RBKS, RBP1, RDH11, RELA, RET, REXO2, RGN, RHBDL2, RHBDL3, RHOQ, RRM2B, S100A8, SAMD8, SCARA5, SCN1A, SCN1B, SCN2B, SCN4B, SCN8A, SDHA, SDHAF2, SDHB, SDHC, SDHD, SEC14L1, SERPINH1, SFXN1, SFXN4, SGK2, SGMS1, SHMT2, SLC12A2, SLC12A5, SLC13A3, SLC16A1, SLC16A3, SLC16A6, SLC16A7, SLC17A4, SLC18A2, SLC19A2, SLC19A3, SLC1A5, SLC1A7, SLC20A2, SLC22A5, SLC24A2, SLC25A11, SLC25A12, SLC25A13, SLC25A15, SLC25A17, SLC25A25, SLC25A3, SLC25A32, SLC25A37, SLC25A39, SLC25A4, SLC27A1, SLC2A1, SLC2A6, SLC31A1, SLC32A1, SLC33A2, SLC34A3, SLC35A4, SLC36A1, SLC38A1, SLC38A10, SLC38A2, SLC38A5, SLC3A2, SLC44A1, SLC46A1, SLC47A1, SLC48A1, SLC4A8, SLC4A9, SLC5A10, SLC5A11, SLC5A2, SLC5A6, SLC6A19, SLC6A8, SLC7A1, SLC7A10, SLC7A14, SLC7A5, SLC7A6, SLC7A8, SLC8A1, SLC9A1, SLC9A5, SLC9A9, SLC9D1, SMPDL3A, SOD1, SORL1, SPCS1, SPCS2, SPHK1, SPHK2, SPPL2B, SPR, SPTSSB, SQLE, SRD5A1, ST3GAL1, ST3GAL2, ST3GAL5, ST3GAL6, ST6GALNAC1, ST8SIA1, ST8SIA5, STAR, STEAP2, STOML2, STRA6, SUCLA2, SUCLG1, SYNJ1, SYNJ2, TAF7, TAL1, TALDO1, TCHH, TCN2, TECR, TESC, TF, TFAM, TFRC, TH, TIMMDC1, TINF2, TK2, TKT, TLCD3B, TMEM14C, TMEM175, TMEM204, TMEM59, TMLHE, TMPRSS2, TNF, TPI1, TRADD, TRPM2, TRPM4, TSPO, TYSND1, UBIAD1, UCK2, UCN2, UGP2, UGT8, UPP1, UQCR10, UQCRB, UQCRC1, UQCRC2, UQCRFS1, UQCRHL, UQCRQ, VEGFA, VEGFC, VKORC1, ZIC1, ZMPSTE24

Column: sup_enu-eN-NWR-0283-19-s08.xlsx-Motor_Subcortical_--Motor_Subcortical; sup_enu-eN-NWR-0283-19-s15.xlsx-Motor_subcortical-Name; sup_enu-eN-NWR-0283-19-s16.xlsx-Motor_Subcortical-Gene_symbol
Genes (146): ACO2, ADAM10, ADAM15, ADAM9, ADAMTS1, AKT2, ALAD, ALAS1, BCAR1, BDH2, BLOC1S1, BOK, BST2, CAT, CCN2, CD47, CD9, CDKN2C, CEACAM1, CHCHD5, CLDN11, CNP, CNTN2, COL16A1, COX15, COX19, CPOX, DAB2, DHTKD1, DICER1, DLD, DLST, DOCK1, DST, DUSP10, EIF2B1, EIF2B2, EIF2B4, FA2H, FECH, FGR, FH, FUT8, GAL3ST1, GSN, HCK, HDAC11, HFE, HLA-A, HLA-B, HLA-C, HLA-E, HLA-F, HLA-G, HMBS, HMOX1, HMOX2, IDH2, IDH3B, IDH3G, IFI27, IFI35, IFIT2, IFITM1, IFITM2, IFITM3, IFNAR2, ILK, IP6K2, IRF2, IRF3, IRF7, IRF9, ISG20, ITGA1, ITGA2, ITGA6, ITGAE, ITGAM, ITGAV, ITGAX, ITGB1, ITGB1BP1, ITGB2, ITGB5, JAM3, KCNJ10, KLK6, LAMA2, LPAR1, MAL, MED12, MTFR1, MTMR2, MX1, MX2, MYH9, NDRG1, NDUFV1, NKX2-2, NKX6-1, NKX6-2, OAS3, OLIG1, OLIG2, OXA1L, PDHB, PLLP, PLP1, PMP22, PMPCB, PRAM1, PRX, PSMB8, PTK2, QKI, SDHA, SDHB, SDHC, SEMA7A, SERINC5, SH3TC2, SIRT2, SLC11A2, SOX10, SOX8, SP100, STAT2, SUCLA2, SUCLG1, SUCLG2, SURF1, SYK, TRIM56, TSPO, TYK2, UGT8, UQCR10, UQCRC1, UQCRC2, UQCRH, VAV3, XAF1, ZNF24, ZNF488, ZYX

Column: sup_enu-eN-NWR-0283-19-s08.xlsx-Motor_Subcortical_--Motor_Subcortical_-; sup_enu-eN-NWR-0283-19-s15.xlsx-Motor_subcortical_--Name; sup_enu-eN-NWR-0283-19-s16.xlsx-Motor_Subcortical_--Gene_symbol
Genes (567): AAK1, ABAT, ABLIM3, ACHE, ACSL4, ACVR2A, ADCYAP1, ADCYAP1R1, ADNP, ADRA2A, ADRA2C, ADRB1, AFF2, AHI1, AKAP5, ALDH5A1, AMIGO2, AMIGO3, ANP32E, APBA1, ARC, ARF1, ARF4, ARK2C, ARL6, ASIP, ATAD1, ATP6V1D, ATP8A2, ATXN10, AUTS2, AVP, AXIN2, B9D1, B9D2, BAIAP2, BAIAP3, BBS12, BBS4, BBS7, BCAN, BCL9L, BDNF, BMPR1B, BRAF, BSN, BTBD9, C1QL3, C2CD4C, CA7, CACNA1B, CACNA1E, CACNA1H, CACNB1, CACNB2, CACNB3, CACNB4, CACNG3, CACNG4, CACNG8, CADPS2, CALB1, CAMK1, CAMK1D, CAMK2A, CAMK2B, CAMK4, CANX, CAPRIN2, CARM1, CASK, CBLN2, CCDC66, CCK, CCKBR, CCNO, CDC42, CDH2, CDK5, CDK5R1, CDK5R2, CDKL5, CEBPB, CELF4, CELSR3, CENPK, CENPM, CENPO, CENPT, CENPV, CENPW, CEP290, CFL1, CHAF1B, CHD5, CHL1, CHN1, CHRM2, CHRM3, CHRNA3, CHRNA7, CLSTN2, CNGB1, CNIH2, CNIH3, CNR1, CNR2, COL25A1, COLQ, CORT, CPE, CPEB3, CPLX2, CPNE6, CRB1, CRH, CRIPT, CSPG5, CUL7, CX3CL1, DAGLB, DAPK1, DBN1, DCLK1, DCX, DDC, DEAF1, DENND1A, DGKA, DGKB, DGKH, DLG3, DLG4, DLGAP1, DLGAP2, DNAAF11, DNAAF19, DNAAF2, DNAH5, DNAH7, DNAJC5, DOC2A, DOC2B, DPCD, DRD1, DRD2, DTNA, DYNC2H1, DYNC2LI1, DYNLL1, DYNLRB1, DZIP1, ECEL1, EEF2K, EFNA5, EFNB3, EGR3, EIF2AK4, EMX1, EMX2, EPHA4, EPHB1, EXOC3L1, FAM161A, FARP1, FBXL20, FBXO31, FEZF2, FGF12, FGF13, FGF14, FKBP1B, FLOT2, FLRT2, FLRT3, FNBP1L, FOXA2, FOXB1, FRMPD4, FSTL4, FYN, GABBR1, GABRA2, GABRA3, GABRA4, GABRA5, GABRB3, GABRD, GABRG1, GABRG2, GAD1, GALR3, GAP43, GCHFR, GLRA2, GLRA3, GLS, GNAQ, GNB1, GPR176, GPR52, GPRASP3, GRIA1, GRIA2, GRIA3, GRID2, GRIK2, GRIK5, GRIN2B, GRIN3A, GRIP1, GRM2, GRM5, GRM7, GRN, GSK3B, H3C4, H3C7, H4C11, H4C12, H4C13, H4C16, H4C2, H4C3, H4C4, H4C5, H4C8, H4C9, HAND2, HCN1, HCRT, HCRTR1, HES5, HEXB, HMGCR, HOMER1, HPRT1, HRH1, HTR1A, HTR1F, HTR2A, HTR2C, HTR4, HTR7, HTT, IFT122, IFT140, IFT20, IFT52, IFT70A, IFT74, IFT81, IGSF9, ILDR2, IQUB, ISL1, ITGA3, ITGA5, ITPKA, JPH3, JPH4, KCNB1, KCND2, KCNIP2, KCNQ5, KIAA0319, KISS1R, KLHL1, KLK14, KLK8, KRAS, LGI1, LHX2, LHX8, LIN7A, LIN7B, LIN7C, LINGO2, LRFN4, LRFN5, LRP1, LRP11, LRP8, LRRC24, LRRC4B, LRRK2, LRRN3, LRRTM1, LRRTM2, LRRTM3, LSAMP, LTBP4, LZTS1, MAFG, MAP2, MAP6, MAPK1, MAPK8IP2, MARCKS, MBD5, MBP, MDK, MEF2C, MINK1, MIS18BP1, MRAP2, NAAA, NBN, NCAM1, NCDN, NCOA2, NEDD4, NEGR1, NETO1, NETO2, NEUROD2, NEUROG3, NFATC4, NGEF, NLGN1, NLGN2, NLGN4X, NLGN4Y, NME5, NOS1, NPAS1, NPFFR2, NPHP1, NPTN, NPTX1, NPTX2, NPY, NPY1R, NPY2R, NPY5R, NR2E1, NR4A2, NR4A3, NRCAM, NRP1, NRXN1, NRXN3, NTRK2, NTRK3, NTSR1, NUMBL, OCRL, OLFM3, OPA1, OPHN1, OPRK1, OPRL1, OPRM1, OTOF, OXT, P2RY1, PACSIN1, PAK3, PAK4, PALM, PARD3, PAX6, PCDH8, PCDHB11, PCDHB14, PCDHB5, PCLO, PCSK1N, PDE1B, PDE7B, PDLIM5, PDSS1, PDYN, PENK, PER2, PFN2, PGAP1, PIBF1, PIK3CB, PJA2, PLB1, PLCB1, PLK2, PLXNA1, PLXNA2, PLXNA3, PLXNA4, PLXNC1, POMZP3, PPFIA2, PPFIA3, PPP1R9A, PPP1R9B, PPP3CA, PPP3CB, PRKACA, PRKAR1B, PRKAR2B, PRKCE, PRKCG, PRKCI, PRKG1, PRLHR, PTEN, PTGER4, PTK2B, PTN, PTPN5, PTPRF, PTPRN, PTPRN2, PUM1, PYGO1, PYGO2, RAB11FIP2, RAB21, RAB23, RAB3A, RAB3GAP1, RAP2A, RAPGEF4, RAPSN, RBBP5, RBFOX2, RELN, RERE, RETN, RFX3, RGS14, RIC3, RIMS1, RIMS2, RIMS3, RIMS4, RIN1, RIT2, RNF180, ROPN1L, RPGRIP1L, RPH3A, RSF1, RSPH1, RSPH9, RUVBL1, SARM1, SCN9A, SCYL2, SDC2, SDK1, SEMA3A, SEMA4F, SERPINE2, SEZ6, SHANK1, SHANK2, SHANK3, SHC3, SHISA7, SHISA9, SIPA1L1, SIX3, SLC12A5, SLC17A7, SLC18A2, SLC1A1, SLC1A4, SLC1A6, SLC30A1, SLC4A10, SLC8A2, SLC9A6, SLIT1, SLIT2, SLITRK2, SLITRK3, SLITRK4, SLITRK5, SLITRK6, SMAP1, SMPD3, SNAP25, SNAP47, SNAP91, SNCA, SNCAIP, SNX19, SORCS1, SORCS3, SPA17, SPEF2, SPTBN2, SPTBN4, SRF, SST, SSTR1, SSTR2, SSTR3, SSX2IP, STAR, STK36, STON2, STRA6, STX1A, STX1B, STXBP1, SULF1, SYN1, SYN2, SYNGAP1, SYNJ1, SYT1, SYT10, SYT11, SYT14, SYT16, SYT17, SYT4, SYT5, SYT6, SYT7, SYTL5, TAC1, TAC3, TC2N, TCTN1, TCTN2, TERF2IP, TERT, TH, THBS1, THRA, THRB, THY1, TIAM1, TMEM106B, TMEM107, TMEM17, TMEM67, TMOD2, TOPORS, TOR1A, TRH, TRIM9, TTC21B, TTC8, UBE2B, UBE2Q1, UBE2V2, UBQLN2, UCHL1, UCN, UNC13A, UNC13C, USP14, VAMP2, VDAC1, VGF, VIP, VIPR1, WASL, WDR19, WDR35, WNT2B, WNT7B, YWHAG, YWHAH, ZMYND10
